Paper: PMC6425955
Source: Rummagene, which extracts columns of genes from supplementary tables. Genes are given as human symbols even where the study used another organism, and not in the table's order.

Column: v1.xml-Table_4-Gene_A
Genes (8): DOK4 DOK5 IGF1 IGF1R IGFBP3 INS INSR IRS1

Column: v1.xml-Table_4-Gene_B
Genes (8): DOK5 IGF1R IGF2 IGFBP3 INS INSR IRS1 IRS4

Column: v1.xml-Table_5-Gene_A
Genes (6): DOK5 IGF1R IGF2 IGFBP3 INSR IRS4

Column: v1.xml-Table_5-Gene_B
Genes (6): DOK4 IGF2 INS INSR IRS2 IRS4
